Source: Rummagene, which extracts columns of genes from supplementary tables. Genes are given as human symbols even where the study used another organism, and not in the table's order.

Genes (6): MEST, CCPG1, TNIK, EPCAM, GULP1, EVL
Column: 1755-8794-1-37.nxml--Host_gene
Caption: a transcript expression in a group of samples. The analysis revealed a subset of **1**  Selected HG-U133A probes with average fold-change higher than two in HMCLsCCPG1EVLGULP1MESTTACSTD1TNIK

Genes (78): CSPG5, SPEN, RASA1, MID1IP1, ITGB3BP, ARPC5L, DAAM1, RBBP6, GPR22, PIK3CA, SH2D3C, CCNT2, TAF10, HOXD8, ATP5MC3, FBN1, CASK, MATN3, SREBF1, KPNA4, SNRPG, SPRY1, MSH6, MYC, FBH1, PLK2, RBM6, STK31, PAIP1, AP3S1, EPS15, SGCZ, FMR1, STAU1, EIF4A2, PRKRA, CD79B, NR0B1, PLEKHA4, PHF21A, TBC1D19, OMG, S100A2, GRIA2, MAP2, CORO7, ADCY3, SNIP1, HAND1, ARHGEF3, ELAVL1, NPAS2, OLIG3, UCHL1, SOCS1, UBE2G1, ERF, JAG1, VLDLR, EHBP1, KHDRBS3, ID3, CALM2, SOCS3, PSD3, ADGRL2, KDM4C, CHFR, DAZAP1, CCNH, SEC61B, CERS5, LRRC3B, ID2, SORCS1, SLC26A3, SNRPB2, UCHL3
Column: 1755-8794-1-37-S3.xls-Sheet1-Unnamed_1
Caption: study on the miRNAs/host genes that were coordinately expressed. As described in additional file **3**  Additional file 3miRNA target bioinformatic prediction. List of the putative target genes of miRNAs 335, 342-3p, and 561, predicted by merging the results from the specified prediction algorithms. The last column reports the molecular function and biological process related to each putative miRNA target as described by DAVID Tool 2006 and NetAffx  Click here for file

Paper: PMC2531129
